Paper: PMC6095834
Source: Rummagene, which extracts columns of genes from supplementary tables. Genes are given as human symbols even where the study used another organism, and not in the table's order.

Column: 41388_2018_300_MOESM7_ESM.xlsx-ES2-GeneSymbol
Caption: DESeq screening data for the 14 OCCC lines are enlisted in Supplementary Data file **S1**  Suppl Data file
Genes (573): A1BG, A2ML1, AAK1, AARSD1, ABHD1, ABL1, ABL2, ACOT11, ACTR2, ACVR1, ACVR1B, ACVR1C, ACVR2A, ACVR2B, ACVRL1, ADCK1, ADCK5, AGER, AGK, AKT1, AKT2, AKT3, ALK, ALPK1, ALPK2, ALPK3, AMHR2, ANKK1, ANKRD54, ANTXR1, ARAF, ARHGEF7, ATM, ATP10B, ATR, AURKA, AURKB, AURKC, BCKDK, BLK, BMP2K, BMPR1A, BMPR1B, BMPR2, BMX, BRAF, BRD2, BRD3, BRD4, BRDT, BRSK1, BRSK2, BTK, BUB1, BUB1B, C21orf58, CAMK1, CAMK1D, CAMK1G, CAMK2A, CAMK2B, CAMK2D, CAMK2G, CAMK4, CAMKK1, CAMKK2, CAMKV, CASK, CCL13, CCL14, CDC42BPA, CDC42BPB, CDC42BPG, CDC7, CDK10, CDK11A, CDK11B, CDK12, CDK13, CDK14, CDK15, CDK16, CDK17, CDK18, CDK19, CDK2, CDK20, CDK3, CDK4, CDK5, CDK6, CDK7, CDK8, CDK9, CDKL1, CDKL2, CDKL3, CDKL4, CDKL5, CERK, CHEK1, CHEK2, CHUK, CILK1, CIT, CLASP1, CLK1, CLK2, CLK3, CLK4, CLSTN1, CNKSR2, COQ8A, COQ8B, CSF1R, CSK, CSNK1A1, CSNK1A1L, CSNK1D, CSNK1E, CSNK1G1, CSNK1G2, CSNK1G3, CSNK2A1, CSNK2A2, DAPK1, DAPK2, DAPK3, DCLK1, DCLK2, DCLK3, DDR1, DDR2, DGKA, DGKB, DGKD, DGKE, DGKG, DGKH, DGKI, DGKQ, DGKZ, DHDDS, DMPK, DSTYK, DYRK1A, DYRK1B, DYRK2, DYRK3, DYRK4, EEF2K, EGFR, EIF2AK1, EIF2AK2, EIF2AK3, EIF2AK4, EPHA1, EPHA10, EPHA2, EPHA3, EPHA4, EPHA5, EPHA6, EPHA7, EPHA8, EPHB1, EPHB2, EPHB3, EPHB4, EPHB6, ERBB2, ERBB3, ERBB4, ERN1, ERN2, EWSR1, FASTK, FER, FES, FGFR1, FGFR2, FGFR3, FGFR4, FGR, FLT1, FLT3, FLT4, FPGT, FRK, FYN, GAK, GCK, GOPC, GPI, GRK1, GRK2, GRK3, GRK4, GRK5, GRK6, GRK7, GSK3A, GSK3B, GUCY2C, GUCY2D, GUCY2F, HASPIN, HCK, HDAC10, HIPK1, HIPK2, HIPK3, HIPK4, HSPB8, HUNK, IGF1R, IKBKB, IKBKE, ILK, INSR, INSRR, IRAK1, IRAK2, IRAK3, IRAK4, ITK, JAK1, JAK2, JAK3, KALRN, KDM4B, KDR, KIT, KSR1, KSR2, LATS1, LATS2, LCK, LIMD2, LIMK1, LIMK2, LMTK1, LMTK2, LMTK3, LONP1, LRRK1, LRRK2, LTK, LYN, MAK, MAP2K1, MAP2K2, MAP2K3, MAP2K4, MAP2K5, MAP2K6, MAP2K7, MAP3K1, MAP3K10, MAP3K11, MAP3K12, MAP3K13, MAP3K14, MAP3K15, MAP3K19, MAP3K2, MAP3K20, MAP3K3, MAP3K4, MAP3K5, MAP3K6, MAP3K7, MAP3K8, MAP3K9, MAP4K1, MAP4K2, MAP4K3, MAP4K4, MAP4K5, MAPK1, MAPK10, MAPK11, MAPK12, MAPK13, MAPK14, MAPK15, MAPK3, MAPK4, MAPK6, MAPK7, MAPK8, MAPK9, MAPKAPK2, MAPKAPK3, MAPKAPK5, MARK1, MARK2, MARK3, MARK4, MAST1, MAST2, MAST3, MAST4, MASTL, MATK, MCRS1, MELK, MERTK, MET, METTL21A, MINK1, MKNK1, MKNK2, MLKL, MMAB, MOCOS, MOS, MST1R, MTOR, MUSK, MYLK, MYLK2, MYLK3, MYLK4, MYO3A, MYO3B, NCOA4, NEK1, NEK10, NEK11, NEK2, NEK3, NEK4, NEK5, NEK6, NEK7, NEK8, NEK9, NIN, NLK, NPR1, NR4A3, NRBP1, NRBP2, NRK, NTRK1, NTRK2, NTRK3, NUAK1, NUAK2, OAZ1, OBSCN, OXSR1, PAK1, PAK2, PAK3, PAK4, PAK5, PAK6, PASK, PBK, PDGFRA, PDGFRB, PDIK1L, PDK1, PDK2, PDK3, PDK4, PDPK1, PEAK1, PHKG1, PHKG2, PI4K2A, PI4K2B, PI4KA, PI4KB, PIK3C2A, PIK3C2B, PIK3C2G, PIK3C3, PIK3CA, PIK3CB, PIK3CD, PIK3CG, PIK3R1, PIK3R2, PIK3R3, PIK3R4, PIK3R5, PIK3R6, PIM1, PIM2, PIM3, PINK1, PKDCC, PKLR, PKMYT1, PKN1, PKN2, PKN3, PLK1, PLK2, PLK3, PLK4, PNCK, POLD1, POMK, PRAG1, PRKAA1, PRKAA2, PRKACA, PRKACB, PRKACG, PRKCA, PRKCB, PRKCD, PRKCE, PRKCG, PRKCH, PRKCI, PRKCQ, PRKCZ, PRKD1, PRKD2, PRKD3, PRKDC, PRKG1, PRKG2, PRKX, PRP4K, PSKH1, PSKH2, PTK2, PTK2B, PTK6, PTK7, PXK, RAC1, RAF1, RET, RIOK1, RIOK2, RIOK3, RIPK1, RIPK2, RIPK3, RIPK4, RNASEL, RNMT, ROCK1, ROCK2, ROR1, ROR2, RORA, ROS1, RPS6KA1, RPS6KA2, RPS6KA3, RPS6KA4, RPS6KA5, RPS6KA6, RPS6KB1, RPS6KB2, RPS6KC1, RPS6KL1, RYK, SBK1, SCYL1, SCYL2, SCYL3, SERPINA2, SGK1, SGK2, SGK3, SIK2, SLK, SLTM, SMG1, SMYD5, SNRK, SPEG, SPHK1, SPHK2, SRC, SRM, SRMS, SRPK1, SRPK2, SRPK3, STK10, STK11, STK16, STK17A, STK17B, STK24, STK25, STK3, STK31, STK32A, STK32B, STK32C, STK33, STK35, STK36, STK38, STK38L, STK39, STK4, STK40, STKLD1, STRADA, STRADB, STYK1, SYK, TAF1, TAF1L, TAOK1, TAOK2, TAOK3, TBK1, TEC, TEK, TESK1, TESK2, TEX14, TGFBR1, TGFBR2, TIE1, TLK1, TLK2, TNIK, TNK1, TNK2, TNNI3K, TP53RK, TRIB1, TRIB2, TRIB3, TRIM24, TRIM28, TRIM33, TRIO, TRPM6, TRPM7, TRRAP, TSSK1B, TSSK2, TSSK3, TSSK4, TSSK6, TTBK1, TTBK2, TTK, TTN, TXK, TYK2, TYRO3, UHMK1, ULK1, ULK2, ULK3, ULK4, VRK1, VRK2, VRK3, WEE1, WHR1, WNK1, WNK2, WNK3, WNK4, YES1, ZAP70

Column: 41388_2018_300_MOESM7_ESM.xlsx-ES2-Unnamed_19
Caption: DESeq screening data for the 14 OCCC lines are enlisted in Supplementary Data file **S1**  Suppl Data file
Genes (7): ADGRE2, ANKRD28, ATF7IP, CS, CSNK1G2, MBTD1, RNF125

Column: 41388_2018_300_MOESM7_ESM.xlsx-ES2-Unnamed_20
Caption: DESeq screening data for the 14 OCCC lines are enlisted in Supplementary Data file **S1**  Suppl Data file
Genes (6): ANXA2, ATP5PB, CYP17A1, DDX60, ERAP2, MIA3

Column: 41388_2018_300_MOESM7_ESM.xlsx-ES2-Unnamed_21
Caption: DESeq screening data for the 14 OCCC lines are enlisted in Supplementary Data file **S1**  Suppl Data file
Genes (6): AP1S3, ATP6V1H, DLGAP4, FBXO11, NFAT5, SELENOP

Column: 41388_2018_300_MOESM7_ESM.xlsx-ES2-Unnamed_22
Caption: DESeq screening data for the 14 OCCC lines are enlisted in Supplementary Data file **S1**  Suppl Data file
Genes (6): AP2A2, AVL9, DNAJB13, DNAJC2, PRAM1, SLFNL1

Column: 41388_2018_300_MOESM7_ESM.xlsx-ES2-Unnamed_23
Caption: DESeq screening data for the 14 OCCC lines are enlisted in Supplementary Data file **S1**  Suppl Data file
Genes (5): AP3S2, DNAJC24, EXOC3, PRR3, SUMF1

Column: 41388_2018_300_MOESM7_ESM.xlsx-ES2-Unnamed_24
Caption: DESeq screening data for the 14 OCCC lines are enlisted in Supplementary Data file **S1**  Suppl Data file
Genes (6): AP4M1, CELF4, ECT2, FAM161B, PTCH1, TEP1

Column: 41388_2018_300_MOESM7_ESM.xlsx-ES2-Unnamed_25
Caption: DESeq screening data for the 14 OCCC lines are enlisted in Supplementary Data file **S1**  Suppl Data file
Genes (7): APOBEC3A, EME2, GAK, RASSF6, RIPOR3, TASOR2, TRIM65

Column: 41388_2018_300_MOESM7_ESM.xlsx-ES2-Unnamed_26
Caption: DESeq screening data for the 14 OCCC lines are enlisted in Supplementary Data file **S1**  Suppl Data file
Genes (7): APPBP2, ENPP1, FKBP9, GALNS, MTRFR, SERPINB11, UBE2I

Column: 41388_2018_300_MOESM7_ESM.xlsx-ES2-Unnamed_27
Caption: DESeq screening data for the 14 OCCC lines are enlisted in Supplementary Data file **S1**  Suppl Data file
Genes (6): ARFGAP2, CCDC198, SFI1, SIRAL2, VPS37A, XPO1

Column: 41388_2018_300_MOESM7_ESM.xlsx-ES2-Unnamed_28
Caption: DESeq screening data for the 14 OCCC lines are enlisted in Supplementary Data file **S1**  Suppl Data file
Genes (6): ARGLU1, HJURP, NIBAN3, OGFOD3, SUGP2, XPO4

Column: 41388_2018_300_MOESM7_ESM.xlsx-ES2-Unnamed_29
Caption: DESeq screening data for the 14 OCCC lines are enlisted in Supplementary Data file **S1**  Suppl Data file
Genes (6): ABRAXAS1, ARHGAP21, IL1R1, SLC35E2B, TPGS1, ZNF101

Column: 41388_2018_300_MOESM7_ESM.xlsx-ES2-Unnamed_30
Caption: DESeq screening data for the 14 OCCC lines are enlisted in Supplementary Data file **S1**  Suppl Data file
Genes (5): ARHGAP29, GABPB2, KIAA1958, TSLIG3C, ZNF500

Column: 41388_2018_300_MOESM7_ESM.xlsx-ES2-Unnamed_31
Caption: DESeq screening data for the 14 OCCC lines are enlisted in Supplementary Data file **S1**  Suppl Data file
Genes (5): ARHGAP8, GJD4, KLHL18, SMIM7, SORBS2

Column: 41388_2018_300_MOESM7_ESM.xlsx-ES2-Unnamed_33
Caption: DESeq screening data for the 14 OCCC lines are enlisted in Supplementary Data file **S1**  Suppl Data file
Genes (5): ARL5C, C2, GAP43, HSPA14, METTL2B

Column: 41388_2018_300_MOESM7_ESM.xlsx-ES2-Unnamed_35
Caption: DESeq screening data for the 14 OCCC lines are enlisted in Supplementary Data file **S1**  Suppl Data file
Genes (5): ATAD3B, GK5, MPHOSPH9, SMIM14, TMEM131L

Column: 41388_2018_300_MOESM7_ESM.xlsx-ES2-Unnamed_36
Caption: DESeq screening data for the 14 OCCC lines are enlisted in Supplementary Data file **S1**  Suppl Data file
Genes (5): ADGRD2, ATF6B, CGAS, KIF6, NHSL1

Column: 41388_2018_300_MOESM7_ESM.xlsx-ES2-Unnamed_37
Caption: DESeq screening data for the 14 OCCC lines are enlisted in Supplementary Data file **S1**  Suppl Data file
Genes (5): ATM, C6orf89, HAVCR1, KLC3, NME6

Column: 41388_2018_300_MOESM7_ESM.xlsx-ES2-Unnamed_39
Caption: DESeq screening data for the 14 OCCC lines are enlisted in Supplementary Data file **S1**  Suppl Data file
Genes (5): ATP1A2, HIGD1A, MAP3K11, ORAI2, SPATA6L

Column: 41388_2018_300_MOESM7_ESM.xlsx-ES2-Unnamed_40
Caption: DESeq screening data for the 14 OCCC lines are enlisted in Supplementary Data file **S1**  Suppl Data file
Genes (5): ATP1B3, CACYBP, IL12RB1, MAP3K12, PIGX

Column: 41388_2018_300_MOESM7_ESM.xlsx-ES2-Unnamed_41
Caption: DESeq screening data for the 14 OCCC lines are enlisted in Supplementary Data file **S1**  Suppl Data file
Genes (5): ATP5F1D, CAPRIN2, INO80C, MDM4, PLD2

Column: 41388_2018_300_MOESM7_ESM.xlsx-ES2-Unnamed_42
Caption: DESeq screening data for the 14 OCCC lines are enlisted in Supplementary Data file **S1**  Suppl Data file
Genes (5): ATP6V1D, CASP10, IRGQ, MED29, PTPN18

Column: 41388_2018_300_MOESM7_ESM.xlsx-ES2-Unnamed_43
Caption: DESeq screening data for the 14 OCCC lines are enlisted in Supplementary Data file **S1**  Suppl Data file
Genes (5): ATP8B1, CBFA2T2, JAKMIP2, METRN, RAB11FIP4

Column: 41388_2018_300_MOESM7_ESM.xlsx-OVCA429-GeneSymbol; 41388_2018_300_MOESM7_ESM.xlsx-JHOC5-GeneSymbol; 41388_2018_300_MOESM7_ESM.xlsx-RMG1-GeneSymbol; 41388_2018_300_MOESM7_ESM.xlsx-TOV21G-GeneSymbol; 41388_2018_300_MOESM7_ESM.xlsx-HAC2-GeneSymbol; and 3 more
Caption: DESeq screening data for the 14 OCCC lines are enlisted in Supplementary Data file **S1**  Suppl Data file
Genes (550): AAK1, ABL1, ABL2, ACTR2, ACVR1, ACVR1B, ACVR1C, ACVR2A, ACVR2B, ACVRL1, ADCK1, ADCK5, AGER, AGK, AKT1, AKT2, AKT3, ALK, ALPK1, ALPK2, ALPK3, AMHR2, ANKK1, ANTXR1, ARAF, ARHGEF7, ATM, ATR, AURKA, AURKB, AURKC, BCKDK, BLK, BMP2K, BMPR1A, BMPR1B, BMPR2, BMX, BRAF, BRD2, BRD3, BRD4, BRDT, BRSK1, BRSK2, BTK, BUB1, BUB1B, CAMK1, CAMK1D, CAMK1G, CAMK2A, CAMK2B, CAMK2D, CAMK2G, CAMK4, CAMKK1, CAMKK2, CAMKV, CASK, CCL13, CDC42BPA, CDC42BPB, CDC42BPG, CDC7, CDK10, CDK11A, CDK12, CDK13, CDK14, CDK15, CDK16, CDK17, CDK18, CDK19, CDK2, CDK20, CDK3, CDK4, CDK5, CDK6, CDK7, CDK8, CDK9, CDKL1, CDKL2, CDKL3, CDKL4, CDKL5, CERK, CHEK1, CHEK2, CHUK, CILK1, CIT, CLASP1, CLK1, CLK2, CLK3, CLK4, CLSTN1, CNKSR2, COQ8A, COQ8B, CSF1R, CSK, CSNK1A1, CSNK1A1L, CSNK1D, CSNK1E, CSNK1G1, CSNK1G2, CSNK1G3, CSNK2A2, DAPK1, DAPK2, DAPK3, DCLK1, DCLK2, DCLK3, DDR1, DDR2, DGKA, DGKB, DGKD, DGKE, DGKG, DGKH, DGKI, DGKQ, DGKZ, DHDDS, DMPK, DSTYK, DYRK1A, DYRK1B, DYRK2, DYRK3, DYRK4, EEF2K, EGFR, EIF2AK1, EIF2AK2, EIF2AK3, EIF2AK4, EPHA1, EPHA10, EPHA2, EPHA3, EPHA4, EPHA5, EPHA6, EPHA7, EPHA8, EPHB1, EPHB2, EPHB3, EPHB4, EPHB6, ERBB2, ERBB3, ERBB4, ERN1, ERN2, FASTK, FER, FES, FGFR1, FGFR2, FGFR3, FGFR4, FGR, FLT1, FLT3, FLT4, FRK, FYN, GAK, GCK, GPI, GRK1, GRK2, GRK3, GRK4, GRK5, GRK6, GRK7, GSK3A, GSK3B, GUCY2C, GUCY2D, GUCY2F, HASPIN, HCK, HIPK1, HIPK2, HIPK3, HIPK4, HSPB8, HUNK, IGF1R, IKBKB, IKBKE, ILK, INSR, INSRR, IRAK1, IRAK2, IRAK3, IRAK4, ITK, JAK1, JAK2, JAK3, KALRN, KDR, KIT, KSR1, KSR2, LATS1, LATS2, LCK, LIMK1, LIMK2, LMTK1, LMTK2, LMTK3, LONP1, LRRK1, LRRK2, LTK, LYN, MAK, MAP2K1, MAP2K2, MAP2K3, MAP2K4, MAP2K5, MAP2K6, MAP2K7, MAP3K1, MAP3K10, MAP3K11, MAP3K12, MAP3K13, MAP3K14, MAP3K15, MAP3K19, MAP3K2, MAP3K20, MAP3K3, MAP3K4, MAP3K5, MAP3K6, MAP3K7, MAP3K8, MAP3K9, MAP4K1, MAP4K2, MAP4K3, MAP4K4, MAP4K5, MAPK1, MAPK10, MAPK11, MAPK12, MAPK13, MAPK14, MAPK15, MAPK3, MAPK4, MAPK6, MAPK7, MAPK8, MAPK9, MAPKAPK2, MAPKAPK3, MAPKAPK5, MARK1, MARK2, MARK3, MARK4, MAST1, MAST2, MAST3, MAST4, MASTL, MATK, MELK, MERTK, MET, MINK1, MKNK1, MKNK2, MLKL, MMAB, MOCOS, MOS, MST1R, MTOR, MUSK, MYLK, MYLK2, MYLK3, MYLK4, MYO3A, MYO3B, NEK1, NEK10, NEK11, NEK2, NEK3, NEK4, NEK5, NEK6, NEK7, NEK8, NEK9, NLK, NPR1, NR4A3, NRBP1, NRBP2, NRK, NTRK1, NTRK2, NTRK3, NUAK1, NUAK2, OBSCN, OXSR1, PAK1, PAK2, PAK3, PAK4, PAK5, PAK6, PASK, PBK, PDGFRA, PDGFRB, PDIK1L, PDK1, PDK2, PDK3, PDK4, PDPK1, PEAK1, PHKG1, PHKG2, PI4K2A, PI4K2B, PI4KA, PI4KB, PIK3C2A, PIK3C2B, PIK3C2G, PIK3C3, PIK3CA, PIK3CB, PIK3CD, PIK3CG, PIK3R1, PIK3R2, PIK3R3, PIK3R4, PIK3R5, PIK3R6, PIM1, PIM2, PIM3, PINK1, PKDCC, PKLR, PKMYT1, PKN1, PKN2, PKN3, PLK1, PLK2, PLK3, PLK4, PNCK, POLD1, POMK, PRAG1, PRKAA1, PRKAA2, PRKACA, PRKACB, PRKACG, PRKCA, PRKCB, PRKCD, PRKCE, PRKCG, PRKCH, PRKCI, PRKCQ, PRKCZ, PRKD1, PRKD2, PRKD3, PRKDC, PRKG1, PRKG2, PRKX, PRP4K, PSKH1, PSKH2, PTK2, PTK2B, PTK6, PTK7, PXK, RAC1, RAF1, RET, RIOK1, RIOK2, RIOK3, RIPK1, RIPK2, RIPK3, RIPK4, RNASEL, RNMT, ROCK1, ROCK2, ROR1, ROR2, RORA, ROS1, RPS6KA1, RPS6KA2, RPS6KA3, RPS6KA4, RPS6KA5, RPS6KA6, RPS6KB1, RPS6KB2, RPS6KC1, RPS6KL1, RYK, SBK1, SCYL1, SCYL2, SCYL3, SERPINA2, SGK1, SGK2, SGK3, SIK2, SLK, SLTM, SMG1, SNRK, SPEG, SPHK1, SPHK2, SRC, SRM, SRMS, SRPK1, SRPK2, SRPK3, STK10, STK11, STK16, STK17A, STK17B, STK24, STK25, STK3, STK31, STK32A, STK32B, STK32C, STK33, STK35, STK36, STK38, STK38L, STK39, STK4, STK40, STKLD1, STRADA, STRADB, STYK1, SYK, TAF1, TAF1L, TAOK1, TAOK2, TAOK3, TBK1, TEC, TEK, TESK1, TESK2, TEX14, TGFBR1, TGFBR2, TIE1, TLK1, TLK2, TNIK, TNK1, TNK2, TNNI3K, TP53RK, TRIB1, TRIB2, TRIB3, TRIM24, TRIM28, TRIM33, TRIO, TRPM6, TRPM7, TRRAP, TSSK1B, TSSK2, TSSK3, TSSK4, TSSK6, TTBK1, TTBK2, TTK, TTN, TXK, TYK2, TYRO3, UHMK1, ULK1, ULK2, ULK3, ULK4, VRK1, VRK2, VRK3, WEE1, WHR1, WNK1, WNK2, WNK3, WNK4, YES1, ZAP70

Column: 41388_2018_300_MOESM7_ESM.xlsx-OV207-GeneSymbol; 41388_2018_300_MOESM7_ESM.xlsx-RMG2-GeneSymbol; 41388_2018_300_MOESM7_ESM.xlsx-SMOV2-GeneSymbol; 41388_2018_300_MOESM7_ESM.xlsx-KOC7C-GeneSymbol
Caption: DESeq screening data for the 14 OCCC lines are enlisted in Supplementary Data file **S1**  Suppl Data file
Genes (545): AAK1, ABL1, ABL2, ACTR2, ACVR1, ACVR1B, ACVR1C, ACVR2A, ACVR2B, ACVRL1, ADCK1, ADCK5, AGER, AGK, AKT1, AKT2, AKT3, ALK, ALPK1, ALPK2, ALPK3, AMHR2, ANKK1, ANTXR1, ARAF, ARHGEF7, ATM, ATR, AURKA, AURKB, AURKC, BCKDK, BLK, BMP2K, BMPR1A, BMPR1B, BMPR2, BMX, BRAF, BRD2, BRD3, BRD4, BRDT, BRSK1, BRSK2, BTK, BUB1, BUB1B, CAMK1, CAMK1D, CAMK1G, CAMK2A, CAMK2B, CAMK2D, CAMK2G, CAMK4, CAMKK1, CAMKK2, CAMKV, CASK, CCL13, CDC42BPA, CDC42BPB, CDC42BPG, CDC7, CDK10, CDK11A, CDK12, CDK13, CDK14, CDK15, CDK16, CDK17, CDK18, CDK19, CDK2, CDK20, CDK3, CDK4, CDK5, CDK6, CDK7, CDK8, CDK9, CDKL1, CDKL2, CDKL3, CDKL4, CDKL5, CERK, CHEK1, CHEK2, CHUK, CILK1, CIT, CLASP1, CLK1, CLK2, CLK3, CLK4, CNKSR2, COQ8A, COQ8B, CSF1R, CSK, CSNK1A1, CSNK1A1L, CSNK1D, CSNK1E, CSNK1G1, CSNK1G2, CSNK1G3, CSNK2A2, DAPK1, DAPK2, DAPK3, DCLK1, DCLK2, DCLK3, DDR1, DDR2, DGKA, DGKB, DGKD, DGKE, DGKG, DGKH, DGKI, DGKQ, DGKZ, DHDDS, DMPK, DSTYK, DYRK1A, DYRK1B, DYRK2, DYRK3, DYRK4, EEF2K, EGFR, EIF2AK1, EIF2AK2, EIF2AK3, EIF2AK4, EPHA1, EPHA10, EPHA2, EPHA3, EPHA4, EPHA5, EPHA6, EPHA7, EPHA8, EPHB1, EPHB2, EPHB3, EPHB4, EPHB6, ERBB2, ERBB3, ERBB4, ERN1, ERN2, FASTK, FER, FES, FGFR1, FGFR2, FGFR3, FGFR4, FGR, FLT1, FLT3, FLT4, FRK, FYN, GAK, GCK, GRK1, GRK2, GRK3, GRK4, GRK5, GRK6, GRK7, GSK3A, GSK3B, GUCY2C, GUCY2D, GUCY2F, HASPIN, HCK, HIPK1, HIPK2, HIPK3, HIPK4, HSPB8, HUNK, IGF1R, IKBKB, IKBKE, ILK, INSR, INSRR, IRAK1, IRAK2, IRAK3, IRAK4, ITK, JAK1, JAK2, JAK3, KALRN, KDR, KIT, KSR1, KSR2, LATS1, LATS2, LCK, LIMK1, LIMK2, LMTK1, LMTK2, LMTK3, LONP1, LRRK1, LRRK2, LTK, LYN, MAK, MAP2K1, MAP2K2, MAP2K3, MAP2K4, MAP2K5, MAP2K6, MAP2K7, MAP3K1, MAP3K10, MAP3K11, MAP3K12, MAP3K13, MAP3K14, MAP3K15, MAP3K19, MAP3K2, MAP3K20, MAP3K3, MAP3K4, MAP3K5, MAP3K6, MAP3K7, MAP3K8, MAP3K9, MAP4K1, MAP4K2, MAP4K3, MAP4K4, MAP4K5, MAPK1, MAPK10, MAPK11, MAPK12, MAPK13, MAPK14, MAPK15, MAPK3, MAPK4, MAPK6, MAPK7, MAPK8, MAPK9, MAPKAPK2, MAPKAPK3, MAPKAPK5, MARK1, MARK2, MARK3, MARK4, MAST1, MAST2, MAST3, MAST4, MASTL, MATK, MELK, MERTK, MET, MINK1, MKNK1, MKNK2, MLKL, MMAB, MOCOS, MOS, MST1R, MTOR, MUSK, MYLK, MYLK2, MYLK3, MYLK4, MYO3A, MYO3B, NEK1, NEK10, NEK11, NEK2, NEK3, NEK4, NEK5, NEK6, NEK7, NEK8, NEK9, NLK, NPR1, NR4A3, NRBP1, NRBP2, NRK, NTRK1, NTRK2, NTRK3, NUAK1, NUAK2, OBSCN, OXSR1, PAK1, PAK2, PAK3, PAK4, PAK5, PAK6, PASK, PBK, PDGFRA, PDGFRB, PDIK1L, PDK1, PDK2, PDK3, PDK4, PDPK1, PEAK1, PHKG1, PHKG2, PI4K2A, PI4K2B, PI4KA, PI4KB, PIK3C2A, PIK3C2B, PIK3C2G, PIK3C3, PIK3CA, PIK3CB, PIK3CD, PIK3CG, PIK3R1, PIK3R2, PIK3R3, PIK3R4, PIK3R5, PIK3R6, PIM1, PIM2, PIM3, PINK1, PKDCC, PKLR, PKMYT1, PKN1, PKN2, PKN3, PLK1, PLK2, PLK3, PLK4, PNCK, POLD1, POMK, PRAG1, PRKAA1, PRKAA2, PRKACA, PRKACB, PRKACG, PRKCA, PRKCB, PRKCD, PRKCE, PRKCG, PRKCH, PRKCI, PRKCQ, PRKCZ, PRKD1, PRKD2, PRKD3, PRKDC, PRKG1, PRKG2, PRKX, PRP4K, PSKH2, PTK2, PTK2B, PTK6, PTK7, PXK, RAC1, RAF1, RET, RIOK1, RIOK2, RIOK3, RIPK1, RIPK2, RIPK3, RIPK4, RNASEL, RNMT, ROCK1, ROCK2, ROR1, ROR2, RORA, ROS1, RPS6KA1, RPS6KA2, RPS6KA3, RPS6KA4, RPS6KA5, RPS6KA6, RPS6KB1, RPS6KB2, RPS6KC1, RPS6KL1, RYK, SBK1, SCYL1, SCYL2, SCYL3, SERPINA2, SGK1, SGK2, SGK3, SIK2, SLK, SLTM, SMG1, SNRK, SPEG, SPHK1, SPHK2, SRC, SRMS, SRPK1, SRPK2, SRPK3, STK10, STK11, STK16, STK17A, STK17B, STK24, STK25, STK3, STK31, STK32A, STK32B, STK32C, STK33, STK35, STK36, STK38L, STK39, STK4, STK40, STKLD1, STRADA, STRADB, STYK1, SYK, TAF1, TAF1L, TAOK1, TAOK2, TAOK3, TBK1, TEC, TEK, TESK1, TESK2, TEX14, TGFBR1, TGFBR2, TIE1, TLK1, TLK2, TNIK, TNK1, TNK2, TNNI3K, TP53RK, TRIB1, TRIB2, TRIB3, TRIM24, TRIM28, TRIM33, TRIO, TRPM6, TRPM7, TRRAP, TSSK1B, TSSK2, TSSK3, TSSK4, TSSK6, TTBK1, TTBK2, TTK, TTN, TXK, TYK2, TYRO3, UHMK1, ULK1, ULK2, ULK3, ULK4, VRK1, VRK2, VRK3, WEE1, WHR1, WNK1, WNK2, WNK3, WNK4, YES1, ZAP70

Column: 41388_2018_300_MOESM7_ESM.xlsx-OVTOKO-GeneSymbol
Caption: DESeq screening data for the 14 OCCC lines are enlisted in Supplementary Data file **S1**  Suppl Data file
Genes (549): AAK1, ABL1, ABL2, ACTR2, ACVR1, ACVR1B, ACVR1C, ACVR2A, ACVRL1, ADCK1, ADCK5, AGER, AGK, AKT1, AKT2, AKT3, ALK, ALPK1, ALPK2, ALPK3, AMHR2, ANKK1, ANTXR1, ARAF, ARHGEF7, ATM, ATR, AURKA, AURKB, AURKC, BCKDK, BLK, BMP2K, BMPR1A, BMPR1B, BMPR2, BMX, BRAF, BRD2, BRD3, BRD4, BRDT, BRSK1, BRSK2, BTK, BUB1, BUB1B, CAMK1, CAMK1D, CAMK1G, CAMK2A, CAMK2B, CAMK2D, CAMK2G, CAMK4, CAMKK1, CAMKK2, CAMKV, CASK, CCL13, CDC42BPA, CDC42BPB, CDC42BPG, CDC7, CDK10, CDK11A, CDK12, CDK13, CDK14, CDK15, CDK16, CDK17, CDK18, CDK19, CDK2, CDK20, CDK3, CDK4, CDK5, CDK6, CDK7, CDK8, CDK9, CDKL1, CDKL2, CDKL3, CDKL4, CDKL5, CERK, CHEK1, CHEK2, CHUK, CILK1, CIT, CLASP1, CLK1, CLK2, CLK3, CLK4, CLSTN1, CNKSR2, COQ8A, COQ8B, CSF1R, CSK, CSNK1A1, CSNK1A1L, CSNK1D, CSNK1E, CSNK1G1, CSNK1G2, CSNK1G3, CSNK2A2, DAPK1, DAPK2, DAPK3, DCLK1, DCLK2, DCLK3, DDR1, DDR2, DGKA, DGKB, DGKD, DGKE, DGKG, DGKH, DGKI, DGKQ, DGKZ, DHDDS, DMPK, DSTYK, DYRK1A, DYRK1B, DYRK2, DYRK3, DYRK4, EEF2K, EGFR, EIF2AK1, EIF2AK2, EIF2AK3, EIF2AK4, EPHA1, EPHA10, EPHA2, EPHA3, EPHA4, EPHA5, EPHA6, EPHA7, EPHA8, EPHB1, EPHB2, EPHB3, EPHB4, EPHB6, ERBB2, ERBB3, ERBB4, ERN1, ERN2, FASTK, FER, FES, FGFR1, FGFR2, FGFR3, FGFR4, FGR, FLT1, FLT3, FLT4, FRK, FYN, GAK, GCK, GPI, GRK1, GRK2, GRK3, GRK4, GRK5, GRK6, GRK7, GSK3A, GSK3B, GUCY2C, GUCY2D, GUCY2F, HASPIN, HCK, HIPK1, HIPK2, HIPK3, HIPK4, HSPB8, HUNK, IGF1R, IKBKB, IKBKE, ILK, INSR, INSRR, IRAK1, IRAK2, IRAK3, IRAK4, ITK, JAK1, JAK2, JAK3, KALRN, KDR, KIT, KSR1, KSR2, LATS1, LATS2, LCK, LIMK1, LIMK2, LMTK1, LMTK2, LMTK3, LONP1, LRRK1, LRRK2, LTK, LYN, MAK, MAP2K1, MAP2K2, MAP2K3, MAP2K4, MAP2K5, MAP2K6, MAP2K7, MAP3K1, MAP3K10, MAP3K11, MAP3K12, MAP3K13, MAP3K14, MAP3K15, MAP3K19, MAP3K2, MAP3K20, MAP3K3, MAP3K4, MAP3K5, MAP3K6, MAP3K7, MAP3K8, MAP3K9, MAP4K1, MAP4K2, MAP4K3, MAP4K4, MAP4K5, MAPK1, MAPK10, MAPK11, MAPK12, MAPK13, MAPK14, MAPK15, MAPK3, MAPK4, MAPK6, MAPK7, MAPK8, MAPK9, MAPKAPK2, MAPKAPK3, MAPKAPK5, MARK1, MARK2, MARK3, MARK4, MAST1, MAST2, MAST3, MAST4, MASTL, MATK, MELK, MERTK, MET, MINK1, MKNK1, MKNK2, MLKL, MMAB, MOCOS, MOS, MST1R, MTOR, MUSK, MYLK, MYLK2, MYLK3, MYLK4, MYO3A, MYO3B, NEK1, NEK10, NEK11, NEK2, NEK3, NEK4, NEK5, NEK6, NEK7, NEK8, NEK9, NLK, NPR1, NR4A3, NRBP1, NRBP2, NRK, NTRK1, NTRK2, NTRK3, NUAK1, NUAK2, OBSCN, OXSR1, PAK1, PAK2, PAK3, PAK4, PAK5, PAK6, PASK, PBK, PDGFRA, PDGFRB, PDIK1L, PDK1, PDK2, PDK3, PDK4, PDPK1, PEAK1, PHKG1, PHKG2, PI4K2A, PI4K2B, PI4KA, PI4KB, PIK3C2A, PIK3C2B, PIK3C2G, PIK3C3, PIK3CA, PIK3CB, PIK3CD, PIK3CG, PIK3R1, PIK3R2, PIK3R3, PIK3R4, PIK3R5, PIK3R6, PIM1, PIM2, PIM3, PINK1, PKDCC, PKLR, PKMYT1, PKN1, PKN2, PKN3, PLK1, PLK2, PLK3, PLK4, PNCK, POLD1, POMK, PRAG1, PRKAA1, PRKAA2, PRKACA, PRKACB, PRKACG, PRKCA, PRKCB, PRKCD, PRKCE, PRKCG, PRKCH, PRKCI, PRKCQ, PRKCZ, PRKD1, PRKD2, PRKD3, PRKDC, PRKG1, PRKG2, PRKX, PRP4K, PSKH1, PSKH2, PTK2, PTK2B, PTK6, PTK7, PXK, RAC1, RAF1, RET, RIOK1, RIOK2, RIOK3, RIPK1, RIPK2, RIPK3, RIPK4, RNASEL, RNMT, ROCK1, ROCK2, ROR1, ROR2, RORA, ROS1, RPS6KA1, RPS6KA2, RPS6KA3, RPS6KA4, RPS6KA5, RPS6KA6, RPS6KB1, RPS6KB2, RPS6KC1, RPS6KL1, RYK, SBK1, SCYL1, SCYL2, SCYL3, SERPINA2, SGK1, SGK2, SGK3, SIK2, SLK, SLTM, SMG1, SNRK, SPEG, SPHK1, SPHK2, SRC, SRM, SRMS, SRPK1, SRPK2, SRPK3, STK10, STK11, STK16, STK17A, STK17B, STK24, STK25, STK3, STK31, STK32A, STK32B, STK32C, STK33, STK35, STK36, STK38, STK38L, STK39, STK4, STK40, STKLD1, STRADA, STRADB, STYK1, SYK, TAF1, TAF1L, TAOK1, TAOK2, TAOK3, TBK1, TEC, TEK, TESK1, TESK2, TEX14, TGFBR1, TGFBR2, TIE1, TLK1, TLK2, TNIK, TNK1, TNK2, TNNI3K, TP53RK, TRIB1, TRIB2, TRIB3, TRIM24, TRIM28, TRIM33, TRIO, TRPM6, TRPM7, TRRAP, TSSK1B, TSSK2, TSSK3, TSSK4, TSSK6, TTBK1, TTBK2, TTK, TTN, TXK, TYK2, TYRO3, UHMK1, ULK1, ULK2, ULK3, ULK4, VRK1, VRK2, VRK3, WEE1, WHR1, WNK1, WNK2, WNK3, WNK4, YES1, ZAP70
